Paper: PMC6370313
Gene lists read by software from the paper's tables and supplementary files (Rummagene). Names were converted to human gene symbols, whatever the organism studied; row order is not kept.

Column: v1.xml--Gene
Genes (12): ATM ATR BRCA1 BRCA2 CHEK2 MLH1 MSH2 MSH6 NBN PALB2 PMS2 RAD51D
